Gene lists read by software from the paper's tables and supplementary files (Rummagene). Names were converted to human gene symbols, whatever the organism studied; row order is not kept.

Genes (15): HSP90AB1, NPTX1, EEF2, PGAM1, UBE2N, RBP2, PEPD, NMT1, DNAJC3, EIF3E, SERPINH1, MDH1, NDUFA10, CIRBP, F9
Column: ece30002-1747-SD1.xls-Table_S1A-Gene_Symbol_by_DAVID

Genes (46): RPS25, CALU, PRMT1, HSP90AB1, UCHL3, CNN3, CCDC28A, DNAJC7, KRT19, AKR1D1, RAMP1, PHF12, SRSF10, IMMT, CIDEC, NDUFS4, MT-ND4, USP18, CIRBP, SLC25A3, RLBP1, RPL31, TMEM167A, SLC9A3, H1-10, YWHAE, TCEA1, CKAP5, LYRM4, NDUFS8, CCNB1, SERPINH1, EI24, EEF2, SLC15A1, SARNP, CYC1, ADNP, PDIA4, IFIT5, MMP2, ARPC4, MOB3A, HELZ2, F9, CALM3
Column: ece30002-1747-SD1.xls-Table_S1B-Gene_Symbol_by_DAVID

Genes (47): MRPS16, CLEC4E, CYB5A, ARRDC2, TAGLN3, CCL19, NUPR1, PPID, PSMB8, CD74, TPP1, TXNDC17, TPD52, PSME1, AIF1, IRF1, MMP13, IFITM3, PRDX1, JUNB, RRM2, GCA, PSMB7, PLPP1, ZFP36L1, CFD, PSMB9, CTSK, IQGAP1, PSMD9, PKM, RPL13, MGST3, ODC1, TAPBP, GLUL, CEBPB, DCAF11, ALDOA, TUBA1C, MYL7, PCNA, PSME2, KLF11, STMN1, H1-0, RPL31
Column: ece30002-1747-SD1.xls-Table_S1C-Gene_Symbol_by_DAVID

Genes (5): SERPINH1, BMP4, JUNB, HSP90AB1, CIRBP
Column: ece30002-1747.nxml--Gene_symbol
Caption: qRT-PCR to validate micro-array results associated with a temperature response or with premature mortality (**Table 1**)  Primer sequences and expressed sequence tag (EST) numbers for the genes selected for quantitative real-time PCR (qRT-PCR) analysisHSP90AB1SERPINH1CIRBPcyt cJUNBBMP4

Paper: PMC3434914
